Source: Rummagene, which extracts columns of genes from supplementary tables. Genes are given as human symbols even where the study used another organism, and not in the table's order.

Genes (9): CDKL5, DMPK, LAMA2, MECP2, MMUT, MPZ, MTM1, PMM2, RYR1
Column: srep29088.nxml--Gene
Caption: these pathogenic mutations, representing about 24.0% of total mutations, were identified as novel mutations (**Table 2**)  Causative mutations and potentially pathogenic variants identified in this studyDMPKLAMA2MECP2MPZRYR1MUTCDKL5PMM2MTM1

Paper: PMC4926250
